Paper: PMC3572431
Gene lists read by software from the paper's tables and supplementary files (Rummagene). Names were converted to human gene symbols, whatever the organism studied; row order is not kept.

Column: 1559-0275-9-12.nxml--Gene_Symbol
Caption: with 919 unique peptides. The protein and peptide data is provided in Additional file **2**  A partial list of downregulated proteins in TBMPDIA6KPNA4PFDN5GARSMDH1AK1LANCL1SNCGPTPLBNCDN
Genes (9): AK1 HACD2 KPNA4 LANCL1 MDH1 NCDN PDIA6 PFDN5 SNCG

Column: 1559-0275-9-12-S2.xls-Protein_list-Unnamed_19
Caption: with 919 unique peptides. The protein and peptide data is provided in Additional file **2**  Additional file 2Table S2.A complete list of Proteins identified in TBM  Click here for file
Genes (413): AARS1 ABAT ACAA1 ACAT1 ACLY ACO2 ACOT7 ACOT9 ACTB ACTN1 ACTR2 ADPRH ADSS2 AGPAT1 AGT AHCYL2 AK1 AKAP12 AKR1A1 ALB ALDH2 ALDH4A1 ALDH6A1 ALDOA ALDOC AMPH ANK2 ANXA5 ANXA6 AP1B1 AP2A1 AP2B1 AP2M1 APEH APOE ARF1 ARHGAP33 ARL6IP5 ATL1 ATP1A1 ATP1A2 ATP1A3 ATP2A1 ATP2B1 ATP2B2 ATP5F1A ATP5F1B ATP5F1D ATP5MG ATP5PD ATP5PF ATP5PO ATP6V0A1 ATP6V0D1 ATP6V1A ATP6V1B2 ATP6V1C1 ATP6V1H BASP1 BCAN BIN1 CA2 CAD CADPS2 CALM1 CAMK2A CAND1 CAPZB CBR1 CCDC88C CCT2 CCT4 CCT8 CD47 CD81 CD99L2 CDC42 CDH13 CDH2 CDS2 CFL1 CHGA CIITA CKB CKMT1B CLTB CLTC CLU CNDP2 CNP CNTN1 COPS9 COX4I1 COX5B COX6B1 COX7A2 COXFA4 CPNE9 CRMP1 CRYM CS CTNNA2 CTSD CUL3 CYC1 CYCS CYFIP2 CYRIB DCTN1 DDAH1 DHX9 DLAT DLG4 DLST DNAJC6 DNM1 DNM1L DNM3 DPYSL2 DPYSL3 DYNC1H1 DYNLL2 ECHS1 EEF1A1 EHD3 EIF4A2 ENO1 ENO2 EPB41 EPB41L2 EPB41L3 EPHA4 ERMN ESYT1 EZR FABP3 FARSA FASN FBXO2 FKBP4 FTL GABBR1 GABBR2 GAPDH GDA GDAP1 GDI1 GDI2 GFAP GLUD1 GLUL GMFB GNAI1 GNAI2 GNAO1 GNAQ GNB1 GNB2 GNG2 GNG3 GOT1 GOT2 GPD2 GPI GPM6A GSTM1 GSTM2 GSTM3 GSTP1 H2AZ2 H2BC3 H3-5 H4C3 HACD2 HADHA HBA1 HBB HBD HK1 HNRNPA2B1 HNRNPA3 HPCA HPRT1 HSBP1 HSP90AA1 HSP90AB1 HSP90B1 HSPA12A HSPA1A HSPA4 HSPA4L HSPA8 HSPA9 HSPD1 ICAM5 IDH3A IGSF8 ILF3 IMMT IMPA1 INA IPO5 KBTBD11 KIF21A KIFAP3 KPNA4 KPNB1 L1CAM LANCL1 LDHA LDHB LGALS1 LSAMP LSM2 MAG MAP1A MAP1B MAP2 MAP6 MAPK9 MAT2A MBP MCTS1 MDH1 MDH2 ME1 ME3 MGST3 MT-CO2 MT-ND4 MYH10 MYH9 MYO5C NAPB NCAN NCDN NCEH1 NDRG3 NDUFA10 NDUFA13 NDUFAB1 NDUFB4 NDUFS1 NDUFS3 NEFL NEFM NFASC NHERF1 NME1-NME2 NNT NPEPPS NPM1 NPTN NRCAM NTM NUDT3 OLA1 OPA1 OPCML OSBPL1A OTUB1 OXCT1 PACSIN1 PALM PARK7 PARP2 PCMT1 PCSK1N PDCD5 PDHA1 PDHB PDIA6 PDXK PDXP PEBP1 PFDN5 PFKL PFKM PFKP PFN1 PGAM1 PGD PGK1 PGM1 PGM2L1 PGRMC1 PHB1 PHB2 PKM PLCB1 PLEC PLP1 PLPP3 PODXL2 PPP1CC PPP1R7 PPP2R1A PRDX1 PRDX2 PRDX5 PRDX6 PRKAR2B PRKCB PRRT2 PSAP PSMB2 PTGDS PTPRZ1 PYGB PYGM QDPR RAB10 RAB18 RAB3D RAB7A RACK1 RANBP6 RAP1A RAP2A RPL18 RPL6 RPLP2 RPSA RRP1 RTN1 S100B SDHA SDR39U1 SFXN1 SFXN3 SH2D5 SH3GL2 SIRPA SKP1 SLC12A2 SLC1A2 SLC1A3 SLC25A18 SLC25A6 SLC30A3 SLC3A2 SLC44A2 SLC4A10 SLC4A4 SLC6A17 SLC8A2 SNAP25 SNAP91 SNCG SPR SPTAN1 SPTBN1 STOM STUM STX1A STX1B STXBP1 SUB1 SV2A SYN1 SYN2 SYNGR2 SYT1 TAL1 TBCB THY1 TMOD2 TNR TOM1L2 TPD52L2 TPI1 TPM1 TPM3 TPM4 TPPP TRIM21 TSEN2 TUBA1A TUBA1B TUBA1C TUBA4A TUBA8 TUBAL3 TUBB TUBB2A TUBB3 TUBB4B TUBB6 TUFM TWF2 UBA1 UBC UCHL1 UQCRC1 UQCRC2 UQCRH VCAN VCL VCP VDAC1 VDAC3 VGF VIM VPS35 VSNL1 WARS1 YWHAB YWHAE YWHAG YWHAH YWHAQ YWHAZ ZMYM6
